Paper: PMC9543999
Gene lists read by software from the paper's tables and supplementary files (Rummagene). Names were converted to human gene symbols, whatever the organism studied; row order is not kept.

Column: BJH-198-1016-s001.xlsx-Table_S4-Unnamed_1
Caption: Application. The total read counts for each IGHV rearrangement are reported in supplementary Table **S1**  Tables S1–S4  Click here for additional data file
Genes (20): FBXO11, NOTCH1, BTG1, FOXO1, XPO1, DDX3X, CDKN2A, ATM, ZNF292, ID3, IRF8, CHD2, SIN3A, GNA13, CCND3, MYC, EGR2, ASXL1, H1-4, TP53
